Paper: PMC7167637
Source: Rummagene, which extracts columns of genes from supplementary tables. Genes are given as human symbols even where the study used another organism, and not in the table's order.

Column: PMIC-12-1015.nxml--Gene_name
Genes (56): KHSRP, PABPC1, HNRNPA1, LARP4, FMR1, IGF2BP1, DHX36, ILF2, ATXN2L, SNRPD3, PTBP1, EIF3L, ELAVL1, DHX30, HNRNPK, DDX5, EIF3C, PUM1, RBMX, SFPQ, DDX17, DDX3X, EIF4G3, UPF1, ZCCHC3, STRAP, EIF3B, PCBP2, RACK1, ILF3, LARP1, HNRNPA2B1, DHX9, SRSF3, IGF2BP3, SRSF1, HNRNPF, PRRC2C, HNRNPH1, SRSF4, HNRNPA3, MATR3, EIF4A1, EIF4E, PABPC4, HNRNPDL, YBX1, LRPPRC, LARP4B, HNRNPA0, HNRNPC, NONO, MOV10, FUS, HNRNPH3, SRSF7
